Paper: PMC8188553
Gene lists read by software from the paper's tables and supplementary files (Rummagene). Names were converted to human gene symbols, whatever the organism studied; row order is not kept.

Column: fgene-12-670608.nxml--Gene
Caption: variants of these 16 patients with confirmed clinical and genetic diagnoses are summarized in **Table 3**  Genetic variants of 16 patients with a confirmed diagnosis’COL2A1COMPEBPEXT1MATN3CTSKCLCN7COL1A2SMAD3MYH3TGFBR1ARID1BFIG4
Genes (13): MYH3, TGFBR1, EBP, COMP, MATN3, SMAD3, EXT1, CLCN7, ARID1B, COL1A2, FIG4, COL2A1, CTSK
